Paper: PMC4183535
Source: Rummagene, which extracts columns of genes from supplementary tables. Genes are given as human symbols even where the study used another organism, and not in the table's order.

Column: pone.0108903.s001.docx-0-Maternal_effects_1
Caption: **Table S1**  Maternal and fetal SNPs with interactive effects with maternal obesity. For each significant SNP, the information about its pathway, chromosome, gene, allele, estimated relative risks and their 95% confidence intervals among normal weight and obese women, p-value and BFDP for the interaction term are presented.(DOCX)  Click here for additional data file
Genes (8): CBS, DNMT3A, DNMT3L, GCLC, GSTA3, GSTM2, MGMT, TCN2

Column: pone.0108903.s002.docx-0-Maternal_effects_1
Caption: **Table S2**  Maternal and fetal SNPs with interactive effects with maternal tobacco use. For each significant SNP, the information about its pathway, chromosome, gene, allele, estimated relative risks and their 95% confidence intervals among nonsmokers and smokers, p-value and BFDP for the interaction term are presented.(DOCX)  Click here for additional data file
Genes (6): GCLC, GSTA1, GSTA2, GSTA4, NOS3, RFC1
